Gene lists read by software from the paper's tables and supplementary files (Rummagene). Names were converted to human gene symbols, whatever the organism studied; row order is not kept.

Genes (297): SULT1A1 BLVRB RPL37 HMGA1 ZYX S100A10 PLAAT4 TXNIP EBPL KLRB1 S100A4 BEX2 DUSP4 RPL30 MNDA GZMM RPL34 SRSF7 HLA-DMA SPOCK2 SYNE2 HLA-DRA RPL13 GABARAP CFL1 H3-3B BLK MT-ND4 ACAP1 CD68 UBC TYROBP BCL11A CTSB HLA-DQB1 FCER1G ZNRF1 GNLY HSP90AA1 HNRNPA1 KLRF1 RPS23 B2M OAZ1 EEF1A1 CD2 APLP2 HSPA8 RPL19 RPL32 CALM1 TALDO1 RPL23A SSBP2 TOMM7 CSTA EVL RPS27 FCER2 LAPTM4B TXK NOSIP HMOX1 HLA-DRB1 TNFRSF13C CORO1A BIN1 KLRG1 NUCB2 PGD LYAR CST3 SAT1 FCMR S100A8 TKT CD37 ATM TMSB4X MT-ND4L MT-CYB S100A12 FGR APEX1 CD22 RPL36 ANKRD28 PPP1R15A RPS16 MYB ACTG1 NIBAN3 IFITM1 RPS21 CD3D POU2F2 NPC2 CD163 ETS1 GCC2 SMIM24 SERPINA1 GZMA LST1 HOPX RPS4X CYBA CD14 RPS7 JUN OXNAD1 IL2RB CTSS COTL1 MZT2B IFITM3 PRDX2 PLS3 PPIA MEF2C RPL17 MT-ATP6 CD69 BANK1 PIK3IP1 STMN1 BEX4 PYCARD EGFL7 LIMD2 SYNE1 NKG7 HINT1 RPLP0 PRSS57 BZW2 RPS8 PRF1 PSAP RPS20 UBB PFN1 CRIP1 CD48 MS4A7 RPL5 CD3G CLIC3 CD3E S100A11 FOSB RPS18 LYZ KLF6 CD79A HLA-A S100A6 RPS12 SPI1 PPDPF RPL10A CCL4 CFD LAT LTB AIF1 RALGPS2 LILRB2 RPL41 CEBPD TRAF3IP3 BIRC3 LDHB CTSW RPL39 SEPTIN1 HLA-DMB VIM NR4A2 GSN NCF2 CD8A PNISR PSIP1 S100A9 HCST TSPO RPS27A CD52 PLAC8 FCN1 RPS25 CD247 MS4A1 RCAN3 LMNA STK17A CCL5 RPS28 GZMH RPL11 GPX1 LCK GZMB IL32 FTL AMD1 CAPG HLA-DQA1 POTEE GRN MT-CO2 SPINT2 CNN2 LSP1 RPL3 AAK1 BCL11B FOS ITGB1 RPL27A DDAH2 BRD2 GSTP1 KDM5B DDX5 FGFBP2 CD74 PLD4 C12orf75 FTH1 HLA-DPA1 GADD45B RPS6 RPL35A EFHD2 RPS15A RPL18A RPS26 IFITM2 RNF19A FCGR3A KLRD1 SLC38A1 BTG1 IRF8 RPS3A IER2 RPS3 CXCR4 C1orf162 RPS29 TSC22D1 PTMA EIF1 NCF1 RNF130 JUNB CD79B SPON2 CD99 RPL9 SOX4 CD7 NME2 TAGLN2 HLA-DRB5 IFI30 RPL35 NFKBIA CD8B HSP90AB1 MATK STXBP2 LEPROTL1 TYMP TSHZ2 SEPTIN6 NPM1 ARHGDIB IMPDH2 GAPDH CCR7 CST7 PTPRCAP SWAP70 CDK6 HMGB1 TMSB10 HLA-DPB1 FCER1A RPSA RPL38 MS4A6A VCAN PDCD4 RGCC
Column: JDV-40-1535-s002.docx-3-Gene

Genes (47): NEDD4L HACD1 TRABD2A CHCHD10 SATB1 XBP1 CD96 CD7 UPP1 PCED1B IFI44L DUSP4 IGFBP4 CCR4 C1orf162 NUCB2 CX3CR1 KIR3DL2 CCR10 GSTP1 AIRE ABLIM1 CXCL13 PRDX2 TPO COL6A2 OXNAD1 PLS3 FHIT CHN1 PDCD4 CISH PDLIM1 LMNA PTHLH PLAC8 KLRB1 TUSC3 LAIR2 GNG4 PTMS FOXP1 KLHL42 APBB1IP ITGA4 TSPAN2 CD70
Column: JDV-40-1535-s002.docx-4-gene

Genes (47): NR4A3 GEM PLK2 RASD1 TOP2A JAKMIP1 EEF1G DHFR ZNF331 CD83 DTYMK HSPA6 HSPA2 PLCG2 TK1 UBE2C ATF3 MAFF HSPA1B EGR1 MYCBP NR4A1 C12orf75 CDCA7 RASGEF1B TNFSF9 TPX2 COXFA4L2 TYMS CCR10 FUT7 MKI67 HMOX1 CDT1 MAD2L1 H1-5 RFC4 DNAJA4 ASF1B RRM2 HEXIM1 IER3 BIRC5 FOSB SMCO4 C11orf98 IER5L
Column: JDV-40-1535-s002.docx-5-gene

Genes (47): LPAR6 SATB1 HDAC9 IKZF2 XAF1 SAMD9L SLC5A3 TRIM22 IFI6 TMEM204 OAS1 CX3CR1 LDLRAP1 TRABD2A GEM MX2 NEDD4L GIMAP5 ANKRD28 CD96 LMNA UPP1 GBP1 MLF1 CYSTM1 TSPAN2 PLAC8 MX1 CISH CCR4 PLS3 TNFSF11 GSTP1 EPCAM DUSP4 NR4A3 IFITM3 IRF7 CD70 TGFBR3 OAS2 KIR3DL2 EIF2AK2 EGLN3 OXNAD1 CDKN1A PTMS
Column: JDV-40-1535-s002.docx-6-gene

Genes (33): LOC102723407 GTPBP6 GDF7 GPM6B ANGPT2 GPR174 ATP6V0C FLCN PTPRCAP TIGD5 IFITM1 P2RY8 IFI6 AKAP17A PF4 SLC16A4 LOC102724594 CDKN1A ARL17B EGR1 PTP4A1 SLC25A6 GPR82 HLA-DRB5 C1orf56 ANGPTL1 LRRC75A CD99 COL6A3 SPON1 IFI44L NR4A1 PLCE1
Column: JDV-40-1535-s002.docx-7-gene

Genes (46): ARG1 EEF1G DAAM2 HLA-DQA2 HLA-DRB5 RBKS PTP4A1 CXCR1 NBPF19 HLA-DQA1 IL18R1 CSF2RA CCNJL IFITM1 IL18RAP AMPH HPGD MAOA CD177 ADGRG3 CD83 ANXA3 ITGB3 SH2D4A SLC25A6 OLAH DUSP2 PTCRA MME WDR83OS NR4A1 CD99 IL32 ATF3 ZDHHC19 NME2 ALPL CCL4 ABLIM3 ATP6V0C CA4 EGR2 CCL3 A1BG SCO2 IL1B
Column: JDV-40-1535-s002.docx-8-gene

Genes (48): SPOCK2 IL7R ID3 CD5 TRIB1 CD3G MLLT3 SAP30 GCSH SLC39A3 CD3E LEF1 IL32 FHL1 PTPRCAP LAT GSE1 LIME1 PDZD8 GOLIM4 LCK LTB SYNE2 IFTAP P2RY8 EVA1B AQP3 HLA-DQA2 CRIP1 AGPS PRSS57 BEX2 CCR7 ZNRF1 PRKAR2B CLEC11A CASP6 MYB FAM117A IFITM1 LAPTM4B ATP8B4 MAP7 CD27 CDKN1A CD3D LMNA H2AC25
Column: JDV-40-1535-s002.docx-9-gene

Genes (41): ATP6V0C CD99 KIR2DL3 HLA-DRB1 GTPBP6 PRKAR2B HLA-DRB5 OVCA2 NRGN SLC25A6 EEF1G AKAP17A ZC3H11A WDR83OS VAMP7 PTP4A1 PCDHGB6 PPBP COL6A3 NME2 GNG11 IGFBP2 DIABLO PF4V1 TUBB1 ITGA2B F13A1 P2RY8 PTPRCAP DOK6 MIA2 SPARC TREML1 ITGB3 LIME1 LMNA GP9 ALDOA IFI44L PF4 NBPF19
Column: JDV-40-1535-s002.docx-10-gene

Paper: PMC13505662
